Source: Rummagene, which extracts columns of genes from supplementary tables. Genes are given as human symbols even where the study used another organism, and not in the table's order.

Genes (48): ADAMTS15 ADAMTS2 ADPGK ANXA2 ARF3 AXL CAP1 CARHSP1 CNN3 COL1A2 COL4A1 COL4A2 COL5A2 COL8A1 CRTAP CTSC ERBB4 ESR1 FSTL1 G6PD ID1 KLHL42 LAMC1 LASP1 LRP1 NFATC4 NOTCH2 NOTCH3 NT5E PGRMC1 PLEKHG2 POGLUT3 PPIB PREX1 PTMA PTPRF PXDN RABGAP1L RHOA SH3BGRL3 SLC25A30 SLC44A1 TAGLN TMSB4X TPM4 UST VCAN VIM
Column: 41598_2021_98580_MOESM3_ESM.xlsx-Table_2-Predicted_mRNA_significantly_altered_in_HF_vs_nHF_human_SAN
Caption: Supplementary Information 3

Genes (46): ADAMTS15 ADAMTS2 ADPGK ANXA2 ARF3 AXL CAP1 CARHSP1 CNN3 COL1A2 COL4A1 COL4A2 COL5A2 COL8A1 CRTAP CTSC ERBB4 ESR1 FSTL1 G6PD KLHL42 LAMC1 LASP1 LRP1 NFATC4 NOTCH2 NOTCH3 NT5E PGRMC1 PLEKHG2 POGLUT3 PPIB PREX1 PTMA PTPRF PXDN RABGAP1L RHOA SH3BGRL3 SLC25A30 SLC44A1 TAGLN TPM4 UST VCAN VIM
Column: 41598_2021_98580_MOESM3_ESM.xlsx-Table_2-Unnamed_4
Caption: Supplementary Information 3

Genes (245): ANO10 ANO2 ANO4 ANO5 ANO6 ANO8 ANO9 ASIC2 ASIC3 ASIC4 BEST1 BEST2 BEST3 BSND CACFD1 CACNA1B CACNA1E CACNA1H CACNA1I CACNA1S CACNA2D1 CACNA2D2 CACNA2D4 CACNB1 CACNB2 CACNB3 CACNB4 CACNG1 CACNG2 CACNG3 CACNG4 CACNG5 CACNG6 CACNG7 CACNG8 CALHM1 CATSPER1 CATSPER2 CFTR CLCA2 CLCA4 CLCN2 CLCN3 CLCN4 CLCN5 CLCN6 CLCN7 CLCNKA CLCNKB CLIC1 CLIC4 CLIC5 CLNS1A CNGA1 CNGA2 CNGA3 CUL5 FXYD1 FXYD5 FXYD7 GABRA1 GABRA2 GABRA3 GABRA5 GABRA6 GABRB1 GABRB2 GABRB3 GABRE GABRG1 GABRG2 GABRP GABRQ GABRR1 GABRR2 GLRA1 GLRA2 GLRA3 GLRB GPM6A GRIA1 GRIA2 GRIA4 GRID1 GRID2 GRIK1 GRIK3 GRIK4 GRIK5 GRIN1 GRIN2B GRIN2D HCN1 HCN2 HCN3 HCN4 HTR3A HTR3B HVCN1 ITPR1 ITPR3 JPH3 KCNA1 KCNA2 KCNA3 KCNA4 KCNA5 KCNA7 KCNAB1 KCNAB2 KCNAB3 KCNB1 KCNB2 KCNC1 KCNC3 KCND1 KCND2 KCND3 KCNE1 KCNE2 KCNE3 KCNE4 KCNE5 KCNG1 KCNG2 KCNG3 KCNG4 KCNH2 KCNH6 KCNH7 KCNIP1 KCNIP4 KCNJ1 KCNJ10 KCNJ11 KCNJ12 KCNJ13 KCNJ14 KCNJ15 KCNJ16 KCNJ2 KCNJ3 KCNJ4 KCNJ5 KCNJ6 KCNJ9 KCNK1 KCNK10 KCNK12 KCNK13 KCNK15 KCNK4 KCNK5 KCNK6 KCNK7 KCNMA1 KCNMB1 KCNMB2 KCNMB3 KCNN1 KCNN2 KCNN3 KCNN4 KCNQ1 KCNQ3 KCNQ4 KCNQ5 KCNS1 KCNS2 KCNS3 KCNT1 KCNT2 KCTD10 KCTD12 KCTD13 KCTD14 KCTD15 KCTD2 KCTD3 KCTD7 LRRC38 LRRC55 LRRC8A LRRC8C LRRC8E MCOLN1 MCOLN2 MCU NALCN NOX5 ORAI1 P2RX1 P2RX3 P2RX5 P2RX6 P2RX7 PEX5L PIEZO1 PKD1 PKD1L2 PKD2L2 RYR1 SCN11A SCN1A SCN1B SCN2A SCN2B SCN3A SCN3B SCN4A SCN4B SCN5A SCN7A SCN8A SCN9A SCNN1A SCNN1G SETD1A SHROOM2 SLC9A1 SMIM3 STIM1 TMCO1 TMEM150C TMEM37 TMEM38A TMEM38B TMEM63C TNFAIP1 TOMM40 TPCN1 TPCN2 TRPC5 TRPC7 TRPM2 TRPM3 TRPV1 TRPV2 TRPV4 TRPV5 TRPV6 TTYH1 TTYH3 VDAC1 VDAC2
Column: 41598_2021_98580_MOESM3_ESM.xlsx-Table_4-mRNA
Caption: Supplementary Information 3

Genes (1986): ABAT ABCA10 ABCA6 ABCA9 ABCD4 ABHD14B ABI3BP ACADL ACAP2 ACAT2 ACCS ACKR1 ACLY ACO2 ACTA2 ACTB ACTG1 ACTG2 ACTN1 ACTN4 ADAM33 ADAMTS1 ADAMTS10 ADAMTS15 ADAMTS2 ADAMTS7 ADAMTS8 ADAMTS9 ADAMTSL4 ADARB1 ADAT2 ADCY3 ADGRA2 ADGRB3 ADGRD1 ADGRL2 ADGRL3 ADH1A ADH1B ADIPOQ ADM ADPGK ADPRHL1 ADRA2C ADSS1 AEBP1 AFAP1L2 AFG3L2 AGPAT4 AHCYL1 AHNAK2 AHR AKAP1 AKAP10 AKAP12 AKIRIN2 AKNA AKR1C2 AKT3 ALAS1 ALDH1A1 ALDH1A2 ALDH1B1 ALDH1L2 ALDH3A2 ALDOA ALPK2 AMIGO2 AMOT AMOTL1 AMPD2 AMY2B ANAPC4 ANGPT1 ANGPTL1 ANKDD1A ANKRD10 ANKRD13D ANKRD28 ANKRD29 ANKRD35 ANKRD36 ANKS1A ANKS3 ANO1 ANP32B ANTXR1 ANTXR2 ANXA1 ANXA2 ANXA4 ANXA5 AOC3 AOX1 AP1G2 APBB2 APCDD1 APLNR APOB APOBEC2 APOD APOL4 APOL6 AQP7 ARF3 ARFGEF3 ARGLU1 ARHGAP15 ARHGAP22 ARHGAP26 ARHGAP30 ARHGAP4 ARHGAP42 ARHGAP45 ARHGAP6 ARHGDIB ARHGEF1 ARHGEF11 ARHGEF2 ARHGEF25 ARHGEF26 ARHGEF4 ARHGEF40 ARHGEF7 ARL6IP1 ARMC10 ARMCX3 ARMCX4 ARMCX6 ARPC1B ARPC4 ARPC5 ARRB2 ARRDC4 ART3 ASB11 ASB13 ASB15 ASB5 ASPA ASPG ASPN ASTN2 ATG12 ATG16L2 ATL3 ATP10A ATP11A ATP1B2 ATP1B3 ATP1B4 ATP2A2 ATP2B4 ATP5F1A ATP5F1B ATP5F1C ATP5MC3 ATP5MJ ATP5PD ATP5PO ATP6AP2 ATP8B1 ATP8B2 ATP9A ATXN3 AVEN AXL AZIN1 B3GALNT1 BAIAP2 BAX BCAR3 BCL2 BCL6 BDH1 BEST1 BET1 BEX1 BGN BHLHE41 BICC1 BIN1 BLOC1S6 BMI1 BMP1 BMP10 BMP2 BMP5 BNC2 BNIP3 BNIP3L BOC BRINP3 BSG BTBD3 BTN3A1 BTN3A2 BZW2 C10orf71 C11orf96 C14orf132 C14orf180 C17orf58 C1QA C1QC C1QTNF2 C1QTNF7 C1R C1RL C1S C1orf105 C21orf91 C2CD2 C3 C3orf62 C3orf70 C7 C8orf34 CA14 CA3 CAB39L CACHD1 CACNA1D CACNA1H CACNB1 CACNB3 CADM3 CADPS2 CALCRL CALD1 CALHM2 CALHM5 CALML4 CAMK1D CAMK2B CAMK2G CAMK2N1 CAMKK2 CAMLG CAMSAP2 CAP1 CAPG CAPN5 CAPN7 CAPS CAPZA1 CARD6 CARHSP1 CARS1 CASC3 CASK CASKIN1 CASP4 CASP8 CASQ2 CAST CAVIN1 CAVIN3 CBL CBR1 CBX6 CC2D2A CCAR1 CCDC141 CCDC149 CCDC25 CCDC28A CCDC3 CCDC39 CCDC57 CCDC6 CCDC80 CCNG2 CCNL1 CCNL2 CD109 CD14 CD200 CD36 CD38 CD40 CD44 CD47 CD74 CD82 CD9 CDC25B CDC42SE1 CDCA7L CDH11 CDH19 CDH6 CDHR1 CDIN1 CDK10 CDK18 CDK5RAP3 CDKL5 CDO1 CEBPB CENATAC CENPT CEP164 CEP83 CEP95 CERCAM CERS5 CES1 CFAP221 CFAP36 CFAP77 CFHR1 CFI CFL1 CGGBP1 CGNL1 CHD1L CHD3 CHD5 CHDH CHI3L2 CHMP4C CHN1 CHN2 CHRD CHRDL1 CHRNE CIDEC CIITA CILP CIT CKM CKMT2 CLCN5 CLDN15 CLEC11A CLGN CLIC1 CLIC4 CLIP2 CLIP3 CLMN CLN6 CLSTN3 CLTA CLU CMC1 CMKLR1 CMTM3 CMTM5 CNN3 CNNM2 CNOT12 CNOT8 CNPY4 CNRIP1 CNTFR CNTN2 CNTN4 CNTRL COBLL1 COG5 COL12A1 COL14A1 COL15A1 COL18A1 COL1A1 COL1A2 COL24A1 COL27A1 COL28A1 COL3A1 COL4A1 COL4A2 COL4A3 COL5A1 COL5A2 COL5A3 COL6A1 COL6A2 COL6A3 COL6A6 COL8A2 COL9A3 COLEC12 COLGALT1 COLGALT2 COMP COPS5 COPS7B COQ10A COQ6 CORIN CORO1A CORO1B CORO1C CORO2B CORO7 COTL1 COX5A COX5B COX6A1 COX6A2 COX7A1 COXFA4 CPE CPEB1 CPED1 CPM CPNE1 CPNE4 CPNE8 CPQ CPSF7 CPXM1 CPXM2 CREBL2 CREBZF CRIM1 CRISPLD1 CRISPLD2 CROCC CRTAC1 CRTAP CRTC3 CSAD CSDC2 CSF1 CSF1R CSF2RB CSNK1G1 CSNK2A2 CSPG4 CSRNP3 CSRP1 CSRP2 CTDSPL CTNNA3 CTPS1 CTSC CTSZ CUL4A CUL4B CXCL12 CXCL14 CYB5A CYB5R2 CYBC1 CYBRD1 CYC1 CYFIP1 CYLD CYP4B1 CYP4X1 CYTH2 CYTH4 DAAM2 DAB1 DAB2 DACT3 DAPK1 DAPK2 DBN1 DBNL DCBLD2 DCLK1 DCLK2 DCUN1D2 DCUN1D3 DDAH1 DDAH2 DDB2 DDIT4 DDX27 DDX39B DEDD DENND6A DEPP1 DGKA DGKH DGLUCY DHCR24 DHODH DHRS7C DIPK1A DIPK2A DIRAS3 DKK3 DLC1 DLL1 DMXL2 DNER DOCK10 DOCK11 DOCK3 DOCK5 DOCK7 DOCK8 DOK4 DOK6 DOK7 DPT DPYSL3 DSC1 DSEL DSTN DTX3 DTX4 DUSP23 DZIP1 DZIP1L EBF1 EBPL ECH1 ECHDC3 ECM1 ECM2 ECRG4 EDIL3 EDN1 EDNRA EEF1A2 EEIG1 EFEMP1 EFHC1 EFHD1 EFS EGFR EGLN2 EHBP1 EHD1 EHD2 EHMT2 EIF4A1 ELAPOR2 ELFN1 ELK3 ELN ELOVL1 ELOVL5 ELOVL6 EMB EMILIN1 EML3 EML4 ENAH ENDOD1 ENO3 ENPEP ENPP1 ENTPD1 ENTPD7 EPB41L1 EPB41L2 EPB41L3 EPB41L5 EPDR1 EPHA7 EPHB6 EPN2 EPS15L1 EPS8 EPSTI1 ERBB3 ERBB4 ERBIN ERCC5 ERG ERRFI1 ERVK3-1 ESR1 ESRRA ESYT1 ETFA ETFDH ETNPPL ETV6 EVA1B EVA1C EVI2B EXT1 F13A1 FABP3 FABP4 FADS2 FADS3 FAIM2 FAM107B FAM111A FAM117B FAM13A FAM13B FAM171B FAM174C FAM181B FAM184A FAM193B FAM199X FAM20A FAM216B FAM221A FAM50A FAM53B FAM78A FAM86B1 FANCG FARP1 FASN FASTKD1 FAT3 FAXDC2 FBLN1 FBLN5 FBN2 FBXL12 FBXL3 FBXL7 FBXO2 FBXO33 FBXO7 FBXW2 FCGR2A FCHSD1 FCHSD2 FEM1B FER FERMT1 FERMT3 FES FEZ1 FEZ2 FGF12 FGF13 FGFBP2 FGFR2 FHL1 FHL3 FHL5 FIBIN FILIP1L FITM2 FKBP10 FKBP11 FLNA FLNB FLRT2 FMNL2 FMNL3 FMOD FN1 FN3KRP FNBP1 FNBP4 FNIP2 FOXC1 FOXN2 FOXO3 FOXP1 FRAS1 FREM1 FRMD3 FRMD6 FRZB FSD2 FST FTL FXYD5 FZD4 FZD7 G0S2 G6PD GAB2 GABBR1 GABRB3 GABRE GADD45A GAL3ST4 GALNT10 GALNT7 GAN GARNL3 GAS1 GASK1A GATA5 GBP1 GBP2 GCNT2 GCOM1 GDF10 GDPD5 GEM GFOD2 GFPT2 GFRA1 GFRA3 GGT5 GGTA1 GJA1 GJA5 GLCCI1 GLDN GLIPR1 GLIPR2 GLUL GMDS GMFB GMNN GNAI1 GNAQ GNB1 GNG11 GNG12 GNG2 GNG7 GNL1 GOLGA6L4 GOLGA8A GOLGA8B GOLM1 GOT1 GPATCH11 GPC3 GPC4 GPC6 GPD1 GPER1 GPM6B GPR162 GPR176 GPR20 GPR22 GPR3 GPSM3 GPT GRB14 GRB2 GRIA3 GRIK3 GRIN2A GRIN2C GRIPAP1 GSDMB GSDMD GSDME GSG1L GSTM2 GSTM5 GUCY1A2 GUCY1B1 GULP1 GUSB H1-0 H1-2 H2AC6 H2AJ H3-3B HAAO HABP4 HACL2 HADHB HAPLN3 HAUS5 HCLS1 HCN1 HCN2 HDAC7 HDGFL3 HEG1 HERC5 HEXIM1 HEY2 HEYL HGF HHATL HIP1 HLA-DMA HLA-DMB HLA-DPB1 HLA-DRB1 HLA-F HLX HMCN1 HMGCS1 HMGN5 HNMT HNRNPA3 HOPX HOXB2 HOXB3 HOXB4 HPS1 HRC HS1BP3 HSPA6 HSPB3 HSPB6 HSPB7 HTRA1 HYAL1 ID3 ID4 IDH1 IDH3B IDS IFI16 IFI44L IFI6 IFIT2 IFITM2 IFITM3 IFNGR2 IFT20 IGDCC4 IGF1 IGFBP4 IGFBP5 IGFBP6 IGSF11 IKBKB IL10RA IL16 IL33R IL34 IL7R IMMT IMPDH1 INAFM1 INF2 INHA INKA2 INMT INO80B INPP4B INPP5F INTS3 IP6K2 IP6K3 IQCN IQGAP1 IRAG1 IRAK3 IRF6 ISLR ISY1 ISYNA1 ITGA1 ITGA10 ITGA3 ITGA8 ITGB3 ITGB4 ITGB8 ITIH3 ITIH5 ITM2A ITPR1 ITPR3 IVNS1ABP JADE1 JAG1 JAM3 KANK1 KCNA5 KCNAB1 KCNC4 KCNH2 KCNJ11 KCNJ12 KCNK6 KCNMA1 KCNMB1 KCNS3 KCTD10 KCTD11 KCTD12 KCTD15 KCTD20 KCTD3 KCTD7 KHDRBS3 KIAA0040 KIAA0930 KIAA1671 KIAA1755 KIF21A KIF26B KIF3C KIRREL1 KITLG KLF2 KLF6 KLF8 KLHL17 KLHL42 KRABD3 KRAS KYAT3 L1CAM LAIR1 LAMA3 LAMA5 LAMB1 LAMB2 LAMC1 LAMC2 LAPTM5 LARP6 LASP1 LASP1NB LAYN LBR LCAT LCNL1 LDB3 LDHB LDHD LDLRAD4 LDLRAP1 LDOC1 LENG8 LGALS1 LGI2 LHFPL2 LHFPL6 LIMA1 LIMK2 LIPE LITAF LMBR1L LMO2 LMO3 LMO4 LMO7 LMOD1 LMTK1 LNP1 LOXL1 LOXL3 LPAR1 LPCAT1 LPP LRCH1 LRIG1 LRP1 LRP11 LRP1B LRP4 LRP8 LRRC1 LRRC37A2 LRRC58 LRRN2 LRRN4CL LSAMP LTB4R LTBP2 LTBP3 LTBR LUC7L LUC7L3 LY6E LYST MAF MAGED4 MAGEF1 MAL MAML2 MAN1A1 MANBAL MAP1B MAP2 MAP3K11 MAP3K12 MAP3K5 MAP3K7CL MAP3K8 MAP4K5 MAP7 MAPK10 MARCKS MARVELD1 MATN2 MB MBD6 MBOAT2 MBOAT7 MCAM MCM5 MCTP1 MDFIC MDGA1 MDH1 MDK MDM2 MDM4 ME2 MED13L MED8 MEDAG MEGF6 MELTF MEOX2 METAP1D MFAP2 MFAP3L MFAP4 MFGE8 MFN2 MFSD12 MGARP MGP MGST1 MICAL1 MICALL2 MID1 MIER1 MIIP MIPEP MLF1 MLIP MLLT11 MLXIP MLXIPL MLYCD MMP14 MMP19 MMP2 MMP23B MNT MOB3B MOB3C MORC4 MOV10 MOXD1 MPC1 MPP2 MPP3 MPZ MPZL1 MRC2 MRGPRF MRNIP MRPS6 MRTFA MS4A14 MS4A6A MSC MSL3 MSMO1 MSN MST1 MT1E MT1M MT2A MTHFD1L MTHFD2 MTMR11 MTURN MTUS2 MVK MVP MXI1 MXRA8 MYBPC3 MYH10 MYH11 MYH3 MYH9 MYL4 MYL5 MYL6 MYL7 MYLK MYLK3 MYO16 MYO1B MYO1D MYO1E MYO5A MYO5B MYOF MYOM1 MYOM2 MYOM3 MYORG MYOT MYSM1 N4BP2L1 NAALAD2 NAB1 NABP1 NACAD NADK NAGK NAGLU NAIP NALF2 NAP1L3 NAPB NAV3 NBEAL2 NBL1 NBPF1 NBPF10 NBPF11 NBPF12 NBPF14 NBPF15 NBPF20 NBPF8 NBPF9 NCALD NCF4 NCK2 NCS1 NDRG1 NDUFA9 NDUFAB1 NDUFB4 NDUFB7 NDUFV1 NECAP2 NEDD4L NEGR1 NEIL1 NEK1 NEK10 NET1 NEURL1B NFATC4 NFE2L1 NFIA NFIB NFKBIZ NFXL1 NFYB NGFR NHS NHSL1 NIBAN2 NIPA1 NKTR NKX2-5 NLGN2 NLRP1 NME4 NMI NMNAT2 NMRK2 NNMT NNT NOL4L NOP56 NOTCH2 NOTCH3 NOVA1 NOX4 NPAS2 NPIPA1 NPIPA2 NPIPA5 NPIPB11 NPIPB3 NPIPB4 NPIPB5 NPNT NPPA NPTX2 NQO1 NR2F2 NRAP NRAS NRBP2 NRGN NRIP2 NRIP3 NRN1 NRXN1 NRXN2 NRXN3 NSMF NSUN7 NT5DC3 NTAN1 NTM NTN1 NTRK2 NTRK3 NUDT5 NUDT8 NUMBL NUP50 NUPR1 NXN NXPH3 OBSCN OBSL1 OCRL OGFRL1 OGN OLFM1 OLFML1 OLFML2B OLFML3 OPHN1 OPLAH ORMDL1 OSBPL10 OSBPL5 OSTC OTOGL OTUD5 P2RY14 P3H1 P3H3 PABPC1 PABPC1L PABPN1 PACRG PAG1 PAIP2B PAK1 PALD1 PAM PAN3 PANX1 PAPLN PAQR3 PAQR7 PAQR8 PARM1 PARP10 PARP16 PARP8 PARVG PAWR PBX3 PCBP2 PCDH10 PCDH18 PCDH20 PCDHB16 PCED1A PCK2 PCNT PCOLCE PCP4 PCSK7 PDCD4 PDCL PDE1A PDE1B PDE4A PDE4C PDE4DIP PDE5A PDE9A PDGFA PDGFRA PDGFRB PDK2 PDK3 PDLIM7 PDPN PDZD2 PDZD4 PEAR1 PEBP4 PELI1 PERM1 PES1 PFKFB3 PFKM PFN1 PGF PGGHG PGLS PGM2L1 PGM5 PGRMC1 PHF11 PHF13 PHF14 PHGDH PHKG1 PHLDA3 PI16 PI4K2B PID1 PIEZO1 PIGX PIK3IP1 PIM1 PIP4K2A PISD PKD2 PKP2 PLA2G12B PLA2G2A PLA2R1 PLAC9 PLAGL1 PLAT PLCB1 PLCD1 PLD2 PLEK PLEKHA4 PLEKHA5 PLEKHA7 PLEKHF1 PLEKHG2 PLEKHG3 PLEKHG5 PLEKHO1 PLEKHO2 PLIN1 PLIN4 PLIN5 PLK2 PLLP PLP1 PLPP5 PLPP7 PLS3 PLSCR4 PLTP PLXDC2 PLXNA2 PLXNA3 PLXNA4 PLXND1 PMM1 PMP22 PNMA1 PNMA8B PNN PODN POF1B POLI POLR2G POPDC1 POU2F1 POU6F1 PPARA PPCDC PPIA PPL PPM1M PPP1R12A PPP1R14A PPP1R18 PPP1R21 PPP1R3G PPP2R2B PPP2R3B PPP3CA PPP3R1 PRAF2 PRDM16 PRDM6 PRELP PREX1 PREX2 PRICKLE2 PRIMA1 PRKAA1 PRKAG1 PRKCA PRKD3 PRKX PRMT2IP PRPF38A PRPF38B PRPS2 PRR13 PRR14 PRRC2C PRRG4 PRRT2 PRSS35 PRUNE2 PSD4 PSMD8 PSRC1 PTBP1 PTBP3 PTEN PTGER4 PTGIS PTGS1 PTH1R PTMA PTMS PTN PTP4A3 PTPN13 PTPN14 PTPN18 PTPN6 PTPRA PTPRD PTPRF PTPRG PTPRS PTPRZ1 PUS1 PXDC1 PXDN PYGL R3HCC1L RAB13 RAB27A RAB31 RAB32 RAB33A RAB3IL1 RAB5C RAB8B RABGAP1L RAI14 RALYL RAMP1 RANBP1 RANBP3L RAP1GAP RAP1GAP2 RAP1GDS1 RAP2A RAP2B RAPGEF3 RAPGEF5 RARRES1 RARRES2 RASA4 RASD1 RASD2 RASGRP2 RASL10B RASL11B RASL12 RASSF2 RASSF3 RBM17 RBM20 RBM22 RBM6 RBMS1 RBMS3 RBMX2 RBP1 RBP4 RBPJ RBPMS RBSN RCAN1 RCBTB2 RCN1 RCN3 RDH11 RECK REM1 RERG RERGL RESF1 RETREG3 RFX5 RGL1 RGMA RGPD5 RGPD6 RGS11 RGS4 RGS6 RHBDF1 RHBDL3 RHOA RHOG RHOU RILPL1 RIMKLB RIMS3 RIN3 RIPK1 RIT1 RNASE1 RND3 RNF112 RNF122 RNF130 RNF135 RNF145 RNF152 RNF24 RNF38 RNF8 ROBO1 ROBO3 ROCK1 ROR2 RORA RORB RPE RRAS RSF1 RSRC1 RSRP1 RTKN RTL5 RTN1 RTN3 RTN4 RUSC1 RUVBL1 RYK RYR2 S100A1 S100A10 S100A11 S100A4 S100A6 S100B S1PR3 SAA1 SACK1G SALL2 SAMHD1 SASH1 SBK2 SBK3 SBSPON SCARA3 SCARA5 SCARB2 SCARF2 SCD SCD5 SCHIP1 SCN1B SCN3A SCN5A SCN7A SCRG1 SDHA SEC23B SELENOM SELENOS SEMA3B SEMA3D SEMA3G SEMA6A SEMA6C SEMA7A SENP2 SEPTIN10 SEPTIN11 SEPTIN6 SEPTIN9 SERINC3 SERPINA5 SERPINE2 SERPINF1 SERPING1 SERPINI1 SERTAD4 SESN2 SESN3 SESTD1 SETBP1 SEZ6L2 SFT2D2 SFXN3 SGCD SGCG SGIP1 SGPL1 SH3BGRL SH3BGRL2 SH3BGRL3 SH3BP2 SH3BP5 SH3PXD2B SH3RF2 SHC4 SHFL SHISA3 SHISA5 SHISA9 SHKBP1 SHMT1 SHMT2 SHOX2 SIGLEC1 SIPA1L1 SKAP2 SKIL SLC12A7 SLC16A14 SLC16A7 SLC16A9 SLC1A3 SLC1A4 SLC1A7 SLC22A3 SLC24A3 SLC25A1 SLC25A11 SLC25A17 SLC25A4 SLC25A43 SLC26A11 SLC26A9 SLC27A3 SLC35F1 SLC36A1 SLC37A3 SLC39A8 SLC44A1 SLC44A5 SLC4A3 SLC66A3 SLC67A1 SLC6A1 SLC6A6 SLC6A9 SLC75A1 SLC7A11 SLC7A7 SLC8B1 SLC9A9 SLCO2B1 SLF2 SLFN5 SLIT2 SLIT3 SLITRK4 SLN SLPI SMAD9 SMAP2 SMIM10 SMIM14 SMOC1 SMOC2 SMS SNAI2 SNAP25 SNCA SNCG SNED1 SNPH SNTB1 SNTB2 SNX18 SNX22 SOAT1 SOBP SOD3 SORBS3 SORCS1 SOWAHC SOX10 SOX13 SOX9 SP110 SPAG16 SPARC SPARCL1 SPECC1 SPECC1L SPG21 SPHK1 SPINT2 SPN SPOCK2 SPON1 SPRED1 SPRY1 SPRY4 SRC SRCIN1 SREBF1 SREK1IP1 SRGAP2 SRPX SRRM3 SRSF11 SRSF8 SSC5D SSTR5 ST6GALNAC5 STAB1 STARD5 STARD9 STAT2 STAT4 STAT5B STAT6 STEAP4 STIM1 STK11IP STK32A STK36 STK38L STK39 STMN1 STON1 STS STX12 SUCLG2 SULF1 SUMF1 SUMO1 SUSD2 SUSD5 SV2A SV2B SVEP1 SYBU SYNDIG1 SYNE3 SYNGAP1 SYNPO2 SYP SYT11 SYT7 SYTL2 SYTL4 TACC2 TAFA5 TAGLN TBC1D12 TBC1D2 TBC1D2B TBX18 TBX2 TBX20 TBX3 TBXA2R TC2N TCAF1 TCAP TCEAL4 TCEAL7 TCEAL9 TCF7L1 TCF7L2 TCIRG1 TCOF1 TCTA TDRP TEDC1 TENT2 TENT4A TENT5C TEP1 TEPSIN TF TFE3 TGFB1I1 TGFB2 TGFBI TGFBR1 THBS1 THBS2 THBS3 THEMIS2 THOC2 THRSP THSD4 THSD7A TIFA TIMM10B TIMP1 TIMP2 TIMP4 TIPE3 TKT TMBIM1 TMC8 TMEM131L TMEM14A TMEM150A TMEM150C TMEM170B TMEM178B TMEM181 TMEM183A TMEM200B TMEM248 TMEM273 TMEM40 TMEM41A TMEM45A TMEM47 TMEM50B TMEM51 TMEM64 TMEM71 TMEM91 TMLHE TMOD2 TMSB10 TMSB4X TMT1A TMTC2 TNC TNFAIP2 TNFAIP8 TNFRSF11B TNFRSF14 TNFRSF1A TNFRSF21 TNFRSF25 TNFSF10 TNFSF12 TNK2 TNNI3 TNS2 TOB1 TOE1 TOR1AIP2 TPD52L1 TPM2 TPM3 TPM4 TPPP TPSAB1 TPSB2 TRABD2B TRADD TRAF1 TRAF5 TRAM2 TRANK1 TRAPPC14 TRAPPC2 TRIAP1 TRIM14 TRIM2 TRIM21 TRIM22 TRIM3 TRIM38 TRIM4 TRIM47 TRIM54 TRIM55 TRIM63 TRIM65 TRIM66 TRIOBP TRMT1 TRMT9B TRO TRPM3 TRPV2 TSC22D3 TSPAN11 TSPAN2 TSPAN5 TSPAN8 TTC39B TTC7A TTC9 TTLL3 TTLL7 TUBA1A TUBA3D TUBA3E TUBB2A TUBG2 TUT7 TVP23C TWSG1 TXLNB TYRO3 TYROBP U2AF1 UACA UBA6 UBALD2 UBE2H UBE2J1 UBE2L6 UBE2Q1 UCHL1 UCP2 UFD1 UNC45A UNC5C UNC93B1 UPF2 UPF3A UPF3B UQCC2 UQCR10 UQCRC1 UQCRC2 UQCRFS1 USF1 USP20 USP31 USP35 USP6NL VAMP1 VAMP2 VAMP3 VAMP8 VASN VAT1 VCAM1 VEGFA VGLL3 VIM VKORC1 VOPP1 VPS26A VPS33B VPS4B VSIR VSTM2L VSTM4 VTN VWA1 VWA5A VWC2 WASF3 WASHC2A WDR19 WDR27 WDR46 WDR48 WDR81 WFDC1 WHR1 WIPF1 WIPF3 WNK1 WNK2 WNT5A WNT5B WSB1 WTIP WWP2 XAF1 XIRP1 XKR4 YAP1 YARS1 YBX3 YPEL2 YPEL5 YWHAB YWHAH ZBTB40 ZBTB7C ZC2HC1A ZC3HAV1 ZFAND2B ZFHX3 ZFHX4 ZFP36L1 ZFP36L2 ZFYVE21 ZHX1 ZNF117 ZNF133 ZNF175 ZNF217 ZNF263 ZNF326 ZNF333 ZNF385A ZNF385B ZNF385D ZNF528 ZNF580 ZNF618 ZNF652 ZNF783 ZNF83 ZNF883 ZNHIT6 ZSCAN20 ZYX
Column: 41598_2021_98580_MOESM2_ESM.xlsx-Fig_2A-Name
Caption: Supplementary Information 2

Genes (802): ABCA10 ABCA6 ABCA8 ABCA9 ABI1 ABI3BP ABL1 ACAA2 ACADM ACLY ACTB ACTC1 ACTG1 ACTG2 ACTMAP ACTN2 ACTN4 ADAM11 ADAM33 ADAMTS10 ADAMTS15 ADAMTS2 ADAMTSL2 ADARB1 ADH1A ADH1B ADH1C ADPGK ADPRHL1 AGA AHNAK AIFM1 AK4 AKAP12 AKR1C1 AKR1C2 AKR1C3 ALDH1A1 ALDH1L1 ALDH5A1 ALPK2 AMIGO2 ANGPTL1 ANTXR1 ANXA1 ANXA2 ANXA4 ANXA5 AOC3 AOX1 APCDD1 APOBEC2 APOO ARF3 ARHGDIA ARHGEF40 ARPC1B ART4 ASAH1 ATAD1 ATG7 ATL3 ATP2A3 ATP5F1A ATP5F1B ATP5F1C ATP5IF1 ATP5MC1 ATP5MC3 ATP5ME ATP5MJ ATP5PB ATP5PD ATP5PF ATP5PO ATP6AP2 ATP8B2 ATPAF1 AUP1 AXL BACE2 BAIAP2 BGN BICC1 BIN1 BMP1 BMP6 BNIP3L BST1 BZW2 C1QTNF7 C1R C1RL C1S C2CD2 C3 C7 CABLES1 CACHD1 CADM3 CALD1 CALHM2 CALHM5 CAMK2B CAMKK2 CAP1 CARD6 CARHSP1 CASQ2 CAVIN1 CAVIN3 CBS CBX6 CC2D2A CCDC3 CCDC50 CCN5 CD14 CD200 CD34 CD44 CD9 CDH11 CDH19 CDH6 CDO1 CDON CEBPD CFH CFHR1 CGNL1 CHCHD10 CHD3 CISD1 CKM CKMT2 CLDN11 CLIC1 CLU CMKLR1 CNN3 CNOT12 CNRIP1 COL14A1 COL15A1 COL18A1 COL1A2 COL4A1 COL4A2 COL4A6 COL5A2 COL6A1 COL6A2 COL8A1 COL8A2 COMP CORO1B COX4I1 COX5A COX5B COX6A2 COX6C COX7C COXFA4 CPXM2 CRIM1 CRLF1 CRTAP CRYAB CST3 CTBP2 CTDSP2 CTNNA3 CTSC CTSK CYBRD1 CYCS CYFIP1 CYGB CYP26B1 CYP4X1 DAB2 DACT1 DAP DAPK1 DBN1 DCAF6 DCHS1 DCN DCUN1D2 DDO DDR2 DDX3Y DECR1 DES DGKA DHRS3 DIAPH1 DIAPH2 DKK3 DLAT DLC1 DLD DNAJA4 DNASE2 DOK7 DSC3 DSE EBF1 ECM1 ECM2 EEF1A1 EFEMP1 EHBP1L1 EHD2 EIF1AY EMILIN1 EML3 EMP1 EMP2 EMP3 ENAM ENG EPAS1 EPB41L2 EPHB6 EPHX1 EPS8 ERBB4 ESR1 ESYT1 ETFA ETFDH ETV6 EXT1 EXT2 F13A1 FABP3 FAIM2 FAM107B FAM114A1 FAM162A FAT4 FAXDC2 FBLN1 FBLN5 FBN1 FBXO17 FCER1G FCGRT FEZ1 FGF12 FGFBP2 FGL2 FHL5 FILIP1 FITM2 FKBP10 FKBP5 FLNA FLRT2 FMO2 FMOD FN1 FNDC5 FOXC1 FOXS1 FRMD6 FSTL1 FTL FXYD5 FZD4 G6PD GADD45G GALNT15 GALNT16 GAS1 GAS7 GBP2 GBP3 GDPD5 GFM2 GFRA1 GHITM GLI2 GLIPR1 GLIPR2 GLT8D2 GLUL GMDS GNG12 GOT1 GOT2 GPC4 GREB1L GRIK1 GRK5 GSN GUCY1A1 GYG2 H2AJ H2BC21 HADHB HCCS HDAC7 HIBADH HJV HLA-DQB1 HNMT HOMER1 HOXB2 HOXB3 HRC HSPA9 HSPB3 HSPB7 HSPH1 ID3 IDH3A IFITM2 IFITM3 IFT54 IGFBP6 IGFBP7 IGSF10 IL10RA IL1R1 IL33 IL4R IL6R IMMT INKA2 IP6K1 IP6K3 IQGAP1 IRAK1 ISCU ISLR ISYNA1 ITGA8 ITGB5 ITIH3 ITM2A ITPR3 ITPRIPL2 JADE1 JAG1 JMJD6 KAZALD1 KCNMA1 KCTD15 KDM5D KDR KIAA1755 KIRREL1 KLHL31 KLHL42 KPNA4 L3HYPDH LAMC1 LAMP1 LASP1 LDB3 LDHB LDOC1 LGMN LHFPL2 LHFPL6 LIMA1 LMF1 LMOD1 LMOD3 LOXL3 LPAR1 LPCAT1 LPP LRIF1 LRIG1 LRP1 LRP10 LRPPRC LRRC45 LSAMP LYVE1 LZTR1 LZTS2 MAML2 MAN2B2 MANBA MAP3K12 MARVELD1 MB MBNL3 MCAM MDH1 MDH2 MEGF6 MEIS2 MFGE8 MGAT1 MGP MGST1 MGST3 MICALL2 MLF1 MLIP MLPH MLYCD MMP14 MMP2 MN1 MPC2 MPZL1 MRGPRF MRPL35 MRPL50 MRPS23 MRPS25 MRPS30 MSC MSRB2 MT-ATP6 MT-CO1 MT-ND1 MTURN MVP MXRA8 MYBPC3 MYH10 MYH14 MYH9 MYL4 MYL7 MYO1D MYOC MYOF MYOM1 MYOM2 MYOM3 MYOZ2 MYPN NADK NADSYN1 NAGLU NALF2 NBPF9 NCALD NDRG1 NDUFA1 NDUFA10 NDUFA6 NDUFA8 NDUFAB1 NDUFAF1 NDUFB2 NDUFB5 NDUFS1 NDUFS2 NDUFV3 NEBL NEGR1 NEO1 NEXN NFASC NFATC4 NFE2L1 NFE2L2 NIPSNAP2 NKD1 NKX2-5 NLGN2 NLRP1 NNMT NNT NOTCH2 NOTCH3 NPR1 NPTX2 NPY1R NR2F2 NRAP NRBP2 NRIP2 NRP2 NT5C3B NT5E NTRK3 NUMB NUPR1 NXPH3 OGT OLFML1 OLFML2B OLFML3 OSBPL6 OXCT1 OXCT2 PABPC1 PAM PAMR1 PCDH18 PCDH7 PCOLCE2 PCSK7 PDE4A PDE7A PDGFRA PDGFRB PDHA1 PDIA4 PDLIM5 PDZRN4 PFN1 PGLS PGRMC1 PHETA2 PHGDH PHLDB1 PID1 PIP4K2A PIR PKD2 PLA2G2A PLA2R1 PLAGL1 PLCD1 PLEKHA6 PLEKHG2 PLPP3 PLPP5 PLS3 PLSCR4 PLTP PLXNA4 PLXND1 PODN POGLUT3 POPDC2 PPIA PPIB PPIF PPL PPM1M PPP1R13L PPP1R14A PPP1R14C PPP1R1C PPP1R3A PPP1R3B PPP1R9B PRDM16 PRDM6 PRELP PREX1 PRKAG2 PRMT2IP PROCR PRSS23 PSD4 PTGER3 PTGFR PTGIR PTGIS PTMA PTMS PTPRA PTPRF PTPRS PXDC1 PXDN PXDNL PYGL RAB32 RAB3IL1 RABAC1 RABGAP1L RARRES1 RASA4 RASD1 RASGRP2 RBM38 RBMS3 RBP1 RCN1 RECK RGL3 RHOA RNASE1 RNF122 RNF145 RNLS RPL12 RPLP0 RPS11 RPS12 RPS17 RPS18 RPS19 RPS21 RPS27 RPS4X RPS4Y1 RPS6 RPS8 RPSA RYR2 S100A1 S100A10 S100A11 S100A4 S100A6 S100A9 SBK3 SBSPON SCARA3 SCARA5 SCD5 SDHA SDHB SDK1 SEC24D SELENBP1 SELENOM SEMA3D SERPINA5 SERPINF1 SERPING1 SERTAD4 SESTD1 SETBP1 SFXN3 SGCG SH3BGRL SH3BGRL3 SH3PXD2A SHISA5 SHKBP1 SHMT2 SIAE SIDT2 SIPA1 SIRPA SLC16A2 SLC22A3 SLC24A3 SLC25A30 SLC25A4 SLC25A43 SLC27A3 SLC27A6 SLC2A4 SLC35E2B SLC37A3 SLC43A3 SLC44A1 SLC5A1 SLPI SMAD3 SMCO1 SMIM14 SMPX SNCG SNED1 SNX18 SNX33 SOD2 SORBS3 SP1 SPARCL1 SPATA13 SPIDR SPON1 SPP1 SPRY1 SRPX SRPX2 SSBP3 SSR2 SSR4 ST6GAL2 ST6GALNAC6 ST8SIA1 STAB1 STARD9 STAT4 STAT5B STAT6 STEAP4 STIM1 STK36 STUM STXBP1 SUCLA2 SUCLG1 SULF1 SUMF1 SUMF2 SUN2 SUSD1 SUSD2 SUSD5 SVEP1 SYNE3 SYNGAP1 SYTL4 TAGLN TBC1D2B TBC1D4 TBX18 TBX2 TC2N TCAP TCEAL3 TCEAL4 TCF20 TCF21 TCF4 TCF7L2 TECRL TFE3 TFPI TGFB3 TGFBI THBS2 THBS3 THSD4 TIAM1 TIMP1 TIMP2 TIMP4 TKT TLE2 TM4SF1 TMBIM1 TMEM143 TMEM182 TMEM38B TMEM59L TMEM87B TMOD2 TMSB4X TMT1A TMTC2 TNC TNFAIP8 TNNC1 TNNT2 TNNT3 TNRC18 TNXB TPM4 TRADD TRAF1 TRAF5 TRAM2 TRIM38 TRIM54 TRPV2 TTC1 TTC39A TWSG1 TXLNB UBXN10 UNC119B UNC5C UQCR10 UQCRB UQCRC2 UQCRFS1 UQCRQ USP9Y UST VASN VCAN VDAC1 VDAC3 VGLL3 VIM VIT VSIG10 VSIR WASF2 WBP1L WDR17 WFDC1 WIPF1 WNK2 WSB1 WWP2 YPEL3 YWHAG YWHAH ZFP36L1 ZFP36L2 ZHX3 ZNF189 ZNF335 ZNF395 ZNF415 ZNF423 ZNF618 ZNF622
Column: 41598_2021_98580_MOESM2_ESM.xlsx-Fig_3A-Name
Caption: Supplementary Information 2

Paper: PMC8481550
